Paper: PMC4272251
Source: Rummagene, which extracts columns of genes from supplementary tables. Genes are given as human symbols even where the study used another organism, and not in the table's order.

Column: gim201466a.pdf-5-Gene
Genes (6): MT-CYB, MT-ND1, MT-ND2, MT-ND4L, MT-ND5, NR4A2
